Source: Rummagene, which extracts columns of genes from supplementary tables. Genes are given as human symbols even where the study used another organism, and not in the table's order.

Genes (8): TMEM196 PLEKHH2 CAST STPG4 PRDM10 ISOC2 ATP10A L3MBTL1
Column: v1.xml-Table_2-Gene

Genes (15): SCAF4 MAP3K1 TNFAIP2 VAX2 MFN2 COL5A2 KIAA2013 FSD2 IL16 MOB3A PPFIBP1 CFAP299 NR1H2 ERI3 FRMD4B
Column: 13148_2026_2227_MOESM1_ESM.docx-0-Gene

Genes (30): VENTX PAOX TMEM196 LSP1 PXN FAM50B STPG4 WT1 DIDO1 MAP3K1 CAST GALR1 CRTAC1 LTBP3 SLC38A4 GNAS GIPC1 HIVEP3 KCNA6 FGFR4 ATP10A PAX9 PCDHB6 PRDM10 MEIKIN ISOC2 CYBC1 SLC12A7 NPAS3 RUFY1
Column: 13148_2026_2227_MOESM1_ESM.docx-1-Gene_s

Paper: PMC13749688
